Paper: PMC7883506
Source: Rummagene, which extracts columns of genes from supplementary tables. Genes are given as human symbols even where the study used another organism, and not in the table's order.

Column: v1.xml-Table_2-GENCODE_genes
Genes (6): TMED4, ABO, LRP1, EIF5A2, SLC22A3, LRRC20
